Gene lists read by software from the paper's tables and supplementary files (Rummagene). Names were converted to human gene symbols, whatever the organism studied; row order is not kept.

Genes (1145): CNOT12, ATP6V1E2, PPIF, CD81, NAIF1, MIF4GD, IL21, MCUR1, RABGEF1, KDM5B, KCNJ14, MIDEAS, BTF3, PI4K2B, DNMT3B, PQBP1, TBX15, SNPH, HLA-DQB2, PITPNA, FRS2, PDE2A, TXNRD2, HMOX1, DGKA, ARL6IP5, ZNF470, FBXO2, TBX6, AACS, VCP, LSAMP, SLAMF1, PKMYT1, RPS11, DLG3, ENY2, LNX1, C8A, HDAC2, PTPRN, IL17B, GNG7, ATG16L1, PLK5, PSMA6, CACNG3, SIX3, BPIFB4, ZMAT5, PTGIS, SPTB, SLC39A14, TRAPPC4, FAAH2, IFI16, NOTCH1, HTT, ACTG1, CLVS1, COX19, SYT1, FOSL1, PRKAR1B, OSTM1, RAB8A, CDK5, PLXNA1, CRB2, COG7, IRAK3, PRPS1, DENND1A, IKBKG, CTSB, H2AC18, CBFA2T2, HAX1, PIK3CB, CTH, GDI1, HINT1, LATS1, CCNH, NLRP10, ZDHHC22, FBXL5, FLAD1, PLA2G1B, GNG10, ABL1, ZNF358, DNAJC2, SUN1, KIF3C, SYTL4, CAV1, SKA3, RAB14, S100B, COA6, MAPKAPK5, GDF3, LCP1, RBM4, CTHRC1, H1-0, TGFBR2, CD40, CD36, AURKA, APBB1IP, SASH3, MSN, TRPV2, KCNE1, POMGNT2, CEACAM16, ACR, PSMA5, SMAD1, AMPD3, TBC1D26, ISG15, CYFIP1, RGS11, FCN1, NDUFA7, TRAF7, EEF2, UCP2, PLEKHA2, POC1B, PTGES, FGFR1, PRKD1, HIP1, CLU, MERTK, IRAK2, SIRT3, SOX4, ERRFI1, DLL1, SKI, TGFB2, TRPM2, TAF13, NEFM, KGD4, TOLLIP, KLHL22, OR6K3, MCC, CNOT7, BAD, HLA-DRB4, MTAP, SSX2IP, UQCRC2, USP22, CCT2, NSMF, SUMO1, FUT7, NDUFB4, TRIM27, STAT6, LRP11, RET, STIM2, TPR, HKDC1, HJV, PREB, RAD50, RIPK2, CREBBP, SLC8A3, PIGF, EPHB3, KIF14, SLC17A3, NRXN3, KMT2C, PTPRK, PDGFC, ATRAID, OAS2, ZNF675, PTGER2, CEP85, PSKH1, NUMBL, DUOX1, NEIL1, ELANE, CACNA1G, NFXL1, RNF31, CACNB4, GEMIN4, PPP1CB, CRIM1, SERPINA1, SLC26A2, DSE, TELO2, DNPH1, GPCPD1, PSRC1, ADRA2B, CCL26, SERAC1, ICE2, ITGB3, H3C13, TEAD4, UGT2B10, SIX1, SLC9A1, CYP26A1, BMP4, PID1, RASGEF1B, KPNB1, MYOG, SOX12, RHOB, JPT1, FN1, TRIM24, MAT2B, ZFP36L1, NPM2, C8G, EIF2B3, ATF2, WAPL, SLC2A12, OS9, MPDZ, IRAK1, CELSR3, SHISA8, CRCP, MTMR3, WWTR1, HCN4, NTSR1, CASP3, KCNT1, NUP88, CSTL1, S1PR1, DUSP1, RIMS3, USP4, GALNT17, PPY, ZC3H12C, LINGO2, PGLYRP1, IL1RAPL1, NUP133, NUP160, UQCRFS1, NOL6, RPL4, NRCAM, MAEA, PLXNA4, MACF1, CUL4A, DCTN1, STK11, CD74, DSC2, PLCH1, ADCYAP1R1, KRT15, VAPB, KCNMB2, GTF3C4, PBLD, TEX12, BTC, DBI, YWHAZ, SERPINE2, DGAT2L6, ITPKC, TAF2, EPB41L5, CHD1, GOLGA4, CRHR2, RFC2, H4C15, CLTA, GADD45A, SLC9D1, STK26, IGF1, PRDX2, KRT38, SLC35D1, KCNQ5, STXBP6, CDKN2D, BDKRB2, ARHGAP30, NAE1, LRRC7, GBA1, SLC6A19, TXNRD1, KRT76, PRDM16, EMX1, CKAP5, SIRT6, MED1, DENND2B, EDNRB, ETF1, ATAT1, SCN4B, DOK1, RDH10, PIGK, PYDC1, BATF, MAP3K10, HYAL2, OSR2, RAB2A, DMPK, SEMA3B, CLEC7A, SLC22A16, PGM5, LPAR1, GCSAML, RNF113B, CHID1, RAB11FIP4, FOXJ1, CAMKK1, UBE2L3, GATA3, CCL2, CAPN2, SLC9A8, MBOAT7, SLC7A11, ICMT, RECQL4, PXDN, GUK1, DNALI1, AGBL5, TMEM39A, SLC38A6, SIAH2, PRKCI, FRY, PRKAG3, SLC30A4, TET2, MAPKAPK2, MAP2K7, CENPP, TMEM131L, DCLRE1B, APC, RBMX, DNAJB6, BORA, SYT5, RNASEH2C, GPX1, CUL1, PTGER4, NDUFA6, PARP1, MAPK14, HLA-DPB1, PRKCB, LUM, SLC11A2, GSTK1, BCL6, SYVN1, TAF4B, SNTB2, MYH6, KNL1, SCN1B, PTGS1, SLC17A9, SPACA3, LAG3, HSPE1, DNA2, PRDM14, STING1, MICALL1, PFKL, RGSL1, ITGB4, WNT9B, UBR3, ARFGEF2, WDR77, GLRX, KHK, PGR, ITGA1, IL27RA, TRAF2, ANAPC1, NSD1, RNF13, SAE1, EZH2, BCAP31, TNF, HTR3A, KIF26B, CFTR, BMAL1, SLC2A9, EPPIN, FASTKD2, SPATA17, KLHL12, RPP38, KLF4, RPS29, SMAD3, GNAS, ADCY3, KDM5A, ELOVL7, ENTPD5, SPRR2B, UBR4, CCR10, RPL13, HAS3, FBXO5, RAB27A, HILPDA, CENPK, DSP, NRXN1, KCNIP3, P2RY6, MAPRE2, GCFC2, EP300, SMAD2, ITGB1, JAG1, OAS3, ASIC1, COL9A3, TGFB1, ID2, MDM2, CD44, NEUROD2, KCNA2, ZNF679, ALDH1A1, PGA4, PAX5, PDGFRB, NACC2, B4GALT1, FGF9, TBL1X, ACTA2, GAS2L1, GCGR, HERPUD1, GIPR, ROCK2, MTHFR, MMP9, SLC25A22, PRAMEF9, DRD3, CCAR1, RPS6, BTBD17, GLRX2, RANBP6, GSK3B, TACC3, GNPAT, ARPC4, CLASP1, UBA2, SQSTM1, CD46, FAU, RPL18, GJA1, GABRG2, MDFI, IL17RE, ITIH4, HFE, OLFM3, RPS6KA3, AGTR2, DLST, ILKAP, BIRC5, DVL1, NFKBIE, ADAMTS15, CYLD, RHOT1, CCL11, SCARF1, GABRA2, OR5AP2, CYP4F2, NUP214, CTNNBIP1, BCL3, SNX33, HTR1F, BPY2, EXOSC3, HELLS, PANK3, RAC1, BRSK2, CACNG8, TLR4, IWS1, H2BC5, CNPY3, RPS2, ITPR3, COL1A1, LIPC, ACBD5, FMNL1, SPINT1, NR1H3, CNGA3, YAP1, TACR1, DNAJC13, MYO1E, TAF11, H3C4, DPYSL3, DNM3, NHERF1, SNX5, CCNB1, DEFB103B, CYC1, UGT2B4, SUN5, KIRREL2, NOS1, MYH15, TP63, DACT3, CTNNA3, KLHL5, KLRD1, CDH1, TSPAN14, VIP, CPS1, PRMT1, SEMA6A, SLC1A1, SNX32, WNT5A, TNFSF4, CACNA1A, ZAP70, ARHGEF5, LIMS1, MBD3L3, PAK1, ACADSB, P2RX7, DACT1, NOLC1, ARTN, PDGFD, CATSPERB, TOP6BL, EBP, PRKCG, PSMD10, H3C7, MMP14, GPD2, PLCG2, ACTA1, RAN, VPS28, CYP2C9, DERL1, CENPL, PPP1R15A, ADCY2, ABCC4, UTP23, SRSF3, DDX28, PIK3C2B, CERS2, CTSV, ETNK1, BCL2, MAP2K2, ALB, PPP1R9A, CD80, MYO10, CRYAB, MC4R, RIGI, INPP5B, AVPR1B, SHMT1, STX2, PLCD4, IL1B, SPDL1, SEMA7A, SIRT4, PISD, CHMP3, TAGAP, CDKN2C, SLC17A7, SLC14A1, POM121, KIF1A, ECM1, ADK, ARSK, PAFAH1B1, SLC10A5, PDCD6, ARL6, HTRA3, NEB, TP53, NBPF3, SCP2D1, DAPK1, PSMB10, PLEKHG6, CARMIL2, CFD, CCL13, GTPBP4, PMEPA1, BIRC2, PLD2, EPHA8, CADPS, SNAP29, GPR84, TBX5, HNRNPK, OR5AC2, PHGDH, RPL35A, RPS28, LDB1, ISL1, EBF2, EEF2K, CEP290, RAB5C, PTH, GHSR, UBC, LIMD1, NOD2, CSNK2A1, ERBB3, CLTB, PLEKHO1, SCD5, COX18, FCER1A, SYNGAP1, GAL, CTNNB1, LTB4R2, GHRL, FOXF1, MFSD2A, ALAS1, OPRL1, RNF168, STX10, STAT3, FGB, ART4, RNF212, TIMP3, KDM4A, ZNF773, JDP2, CTSO, RNASEL, MSX1, PRPF3, MAP3K9, SNX3, IFNGR2, PA2G4, CSNK1G1, SLC4A7, TERF1, SMAD4, PYDC2, MMP7, UNC119, CEACAM1, WASF3, CHMP4B, AVP, U2AF2, CACFD1, PIK3R1, PSMC6, NEK10, RBP4, TLR5, SMARCC1, LGR4, TAC1, TPT1, OR51E1, IL23A, CYP26B1, SLC6A4, SYT6, RAP1A, DHX9, HTATIP2, ARL13B, BLOC1S4, H2BC18, RAD54B, DNLZ, EDA, RUVBL2, CLN3, SKP1, LRP5, PSMC2, NR5A1, EPO, SELL, H4C6, IRF2, ODAM, PCDH17, DCUN1D4, ITSN2, CYP11B2, ANAPC2, HMG20B, CD300A, LRTOMT, SPTBN4, UQCRQ, CARTPT, PRKAA1, FMN2, TBCCD1, PFKFB1, EPHB1, PUM1, RNF2, DOCK4, CD38, SDHC, INTS7, CCL3, CALM3, KIF4A, BGN, PML, RACK1, BMP2, CREM, MDM4, TBC1D14, POFUT1, BCL10, ADIPOQ, ATPSCKMT, SRSF1, WTIP, TAL1, RHOJ, TNFSF11, DLK2, CD34, IL3, LAX1, FKBP1B, FANCD2, NFASC, SFRP2, RPS6KA5, SCNN1A, PSMD2, SLU7, ATG5, ALOX5AP, ADPGK, MTR, HES1, FGF8, B3GNT2, SERPINA5, SGO1, SLC10A3, GH1, CDH23, PHKA1, ZPR1, ACHE, DHRS7C, BPNT2, TGFB1I1, VAMP2, CDC42SE2, C1QTNF12, NKX3-1, IRS2, JAK2, CORO1C, MECP2, TLR3, CD8A, CTSC, CCN2, GLI3, CCL4L2, CYP24A1, RAMP3, MRPS18C, VPS37A, PBK, DCLK1, TRIM11, WNT4, UBE2E1, CCL14, TLR9, VEGFA, ASIC2, HM13, IFNA1, ERO1A, TRPC3, NDUFB8, CX3CL1, PIK3R2, TIRAP, TFIP11, ATP7A, AMD1, CPEB4, RRAS2, HPCA, GDF9, METTL2A, FCGR2A, RAC3, HDAC6, SLC35A2, OPRD1, SNCB, NDUFS7, INO80, AP2A1, PCYT2, YWHAG, CLSTN2, COQ2, BMP7, PEX11A, TAF4, NME7, PTPN11, MED25, HLA-C, CTDP1, CUL5, PPP3CB, AGA, ALDH8A1, PPM1B, CTNND2, COX4I2, EGFR, KLF2, TNFRSF10D, YTHDF1, SOCS1, SNAI2, F12, BUD23, B3GALNT1, PLAGL1, SOD1, IPO5, MEGF8, PTPRN2, HOMER2, MIB1, LTF, CACNA1B, PPP4C, MEIS1, SAXO1, GLG1, NDEL1, PCDH10, DGKI, PKD2, SNCA, NTRK3, GRIN3B, MED28, SPIDR, STAM2, PEBP1, DMD, FASLG, DST, HOXA3, KCNE3, RASGRF2, FFAR2, G6PC1, NEK6, PPP2R1A, FES, C1QBP, HRH2, ETS1, CARD8, GMFG, NGFR, NDUFC2-KCTD14, SH3GL2, RHOA, CHRM3, ASF1A, UBR2, NOSTRIN, EMD, CUL3, CPA3, ELK1, PSMB8, SETSIP, CHRNA10, DNAAF19, SLC39A3, SERPINB2, VAV2, CHEK2, PFN1, SEC61G, ATG4A, CACNA1H, AGPAT4, MTNR1A, TGFB3, UGT1A10, CSTA, KCNQ1, NTRK1, RAB33B, HK2, CPB2, POLD4, LPIN1, NUSAP1, FXYD3, SLC22A11, PRSS2, FGG, RFWD3, WNK4, ORC4, MYO5A, EZR, VDAC1, NTN1, TSPAN33, RIPK1, SOCS3, PSMC5, CPSF6, PRL, WNT10B, GNA11, ARPC5, DERL2, IL12RB1, MTTP, CLDN18, GRHL2, GPR15LG, ADM, FBXW5, DCLK3, RAD9A, FRMD7, APOE, IL17A, NPM1, SLC8B1, TRIM25, PDE6B, ORMDL3, BMP6, HIF1AN, ARV1, FOXA1, OR4F3, MEOX1, RETSAT, TIAM1, EDNRA, EGF, SOX9, FAF2, IQGAP1, LEP, REC8, IGFBP2, NCBP1, FAT3, CD1C, CHML, MASP1, NTRK2, FYN, RNF112, FLCN, RAET1G, NTPCR, MIB2, CASP7, MCM2, LCN8, GLMN, GPC4, FCGR3A, KAT2B, KCNJ10, SPON2, FOXP1, WNT1, CXCR1, HPSE, KCNC3, CES5A, MSX2, SEMA3G, CCL5, OR2L5, CIB1, CCNT1, ODF4, OR8B8, SRGAP2, FZD4, PROZ, SRSF11, AGTR1, MMP1, ABI2, PSD3, MRGPRX2, MTHFS, INSR, NME4, RABGAP1, GDF7, KCNC2, POU2F3, GAD2, NKD1, FGF13, MUS81, STAR, H2BC1, RTN4R, EMP2, NDFIP1, RNF152, FBLN1, NOX4, XPO4, MEF2C, ZNF16, TPPP, IFNA2, PSMD12, SEC24C, RPL21, GAS6, ZEB2, RPTN, SLC13A1, GUCY2D, RNASEH2A, CD59, SETD3, GFAP, DPP10, PRKACA, RNPEPL1, SCO2, MEF2D, SEMA4A, CLIC1
Column: pone.0200003.s006.txt--Unnamed_131

Genes (1145): HTRA2, RARA, PDCD6IP, CNOT6, GNAZ, MTMR6, SLC17A8, ANAPC13, BCL2, NDN, NAPB, ZMPSTE24, APC2, PTP4A1, SUV39H1, EPB41L2, MACROH2A2, CD14, DEFB127, NLGN3, TOM1L1, ARRB1, ITPA, STAG3, ERCC6L2, TRPV4, ZPR1, OR4P4, PPARA, CYBA, GH1, C8G, DBN1, MFN2, NEDD1, PSEN1, EIF3E, WFDC2, MAP3K11, MTMR4, ODC1, INO80, GPR4, SLC38A1, ZCCHC4, CHI3L1, FGFR3, REN, ENTR1, NDUFA10, MAD2L1, DENR, SKOR1, CENPP, SLC8A3, PGR, RPL5, CDAN1, CD55, SORBS1, NCAPH, PKHD1, IL6, MAVS, CRKL, QDPR, WRAP53, SPTY2D1, PRSS33, KLHL32, APOD, RBIS, FZD8, SNAI2, GATA1, ACTN2, INSM1, AKT1, NR1H3, PLAGL1, FGF9, PIK3CB, DMPK, NKX3-1, SOX17, DNAAF1, PDGFC, MARCKS, CCL28, BRCA2, CHPT1, CRYAB, SYT16, EMC3, GNB1, UBR5, NOS1, ITGB8, RAF1, PDE2A, TMCO6, NFASC, SLITRK6, SPARCL1, FHIT, ATP5IF1, SH3GLB1, CEP57, KRT18, KLHL10, BMF, SMARCC2, TBC1D4, TFR2, PHF23, TET1, AMELX, BEST3, PDX1, CCAR2, ATP5ME, TLR6, KRAS, SCN1B, BID, PPM1F, DDR1, PXYLP1, MEGF8, PTPRO, RNF114, DAXX, INSIG1, GTF2H4, KCNB2, EPB41L3, PLG, RB1, LIPG, HSPD1, BRMS1L, PANK4, TDRKH, FLVCR1, NUSAP1, PRKAA2, ERH, MED1, IVD, MAP7, CCDC120, CLIC3, PAG1, MC4R, ERMN, SPATA6, SIRPA, DRD2, BDH1, GRIK2, GIPR, LSM14A, TSEN2, EPM2AIP1, ADGRG1, DLG3, ASTN1, TP53, CEP41, MIXL1, ATP6V0A2, SPCS2, SLC16A1, KDM6A, PRPSAP2, UBA6, CA12, KCNJ2, MYH8, FSCN2, IDO1, MTERF3, CIB1, SLC26A6, SPATA9, MCTP1, P2RY12, PER1, PDGFB, DMGDH, EPHA2, SLC12A6, ST6GAL2, ZKSCAN4, GAREM1, NR2F6, IL13, GPC1, PSMD11, NPFFR1, PGAP2, CSF1R, CREB3L1, DISP3, STRA6, EDAR, STIL, C5AR2, SLC25A2, MAP1A, PPARD, INSIG2, LGALS9B, JUN, COL4A4, KCNN4, EIF2B2, KCNK13, SYT3, TRAPPC2, VIP, NPPB, TBX2, NBN, VEGFA, TNFRSF19, BHLHA15, RUVBL2, ARRB2, AGER, APBA2, LAMTOR1, GP1BA, ADORA1, WDR33, ANAPC15, KCNC3, ACOX2, USP17L2, ASXL1, MT3, DNAJC13, DAPL1, JAK3, CEBPB, FZD2, UBE2N, HIPK2, LAMB2, MOV10L1, DICER1, TRIT1, COX6B1, GPLD1, AKAP13, CCNE2, KCNC4, FRS2, SDC1, PPP1CA, S100A8, PPP2CA, IRF4, C1QTNF1, EGFR, CCL26, PRKD2, COPG2, TRDN, VAMP4, CDH15, MSH6, PLCG1, HLA-DRB5, UBE4B, DHDDS, COL6A1, ATP7A, ABCC10, SASH1, PSENEN, RGL4, NOTO, CTSS, LDB3, MLST8, MAGI2, ZNF580, KCNB1, UMOD, TNF, ACTR2, GLRA1, MNT, GORASP1, CLN6, ZFYVE26, OR4E2, FGFBP1, HSPA1A, HABP2, TRIM5, NODAL, LRRK1, DLX5, TPMT, H2AX, IL10, ATRAID, ELK3, OR13D1, TEF, PRR16, NTRK3, ATP8A2, LAMTOR2, RELN, SRD5A1, TRPM4, U2AF1, CD9, SIRT1, DEFB107B, CCT3, GLRX, PSMD1, XRCC4, SALL4, RAC1, CYLC1, BTG2, AURKC, KIAA1549L, ACOT8, IKBKB, SOD3, GLI2, KCNK2, SLF2, LHX1, ZIC3, CYP26C1, IFNA21, SYF2, HDAC3, SYT1, SERPINF1, LMNA, GSK3B, ITSN1, TIRAP, KPNA6, RPS18, MTOR, TTLL11, CLDN4, FAM222A, FYN, UNC5CL, CRLS1, PTGS2, GAL3ST3, IL2, KLKB1, POU4F2, UBR4, HTR2A, GJA5, IDE, SYNE4, MARF1, RBX1, CLSTN3, KCNN3, CYB5A, BLOC1S5, HIF1A, KCNQ1, POTEF, DSCAML1, HHEX, CXCL14, CPA3, INHBA, RABGEF1, AQP11, TMC2, PF4V1, PRMT8, RELB, HSD17B4, ATP13A4, FLNA, SLC25A20, PBX1, GIGYF2, HOXD4, NUP153, PCID2, SAA1, VAV2, DAB1, EPHA1, CD40LG, PTPRF, RRAGC, TUBB3, RERG, PTPRC, SLC34A2, CHMP4C, WNT9B, LTF, TPST1, CHRNA10, PROX1, GCNT3, CYP51A1, DYNC2LI1, FKBP4, OR2T6, TOR1A, F7, H1-5, NFATC4, AVPR1A, NPY1R, JMJD1C, WNT10B, SLC9A4, CACTIN, CAPZA2, DRD1, SLC5A5, HSP90AA1, PAX3, FOXF1, FBXO31, HLA-C, TOMM20, YIPF5, IFNG, CAMK2D, HYAL1, EPGN, SHMT1, PTPN22, TOP2A, RPS6KB1, PTPRK, SNX33, PARPBP, AP1G2, NR5A2, E2F7, TGFB2, VDR, BST1, PHF14, ACP2, CCL3, CCR5, C4BPB, RANGAP1, GLUL, ERCC1, CALM3, PHLDB2, CDX4, FASLG, WDR48, LY96, CHST15, RYR2, CDC26, ITGB1, FLOT2, PCDHA5, MUC4, SYNE2, RABGAP1L, SULF1, DNM2, PYCR1, ABCA2, THY1, STOML2, RAB7A, EREG, IFNA6, IL36R, TNFAIP3, MLC1, RPL37, CXADR, LRP6, PHF21A, HERC4, FGD3, FKBP8, OAS1, LIX1, SEMA5A, MAP6D1, TCF3, GDPD5, DAPK3, KLHL22, SCAMP1, OTUD7A, SLC24A4, SLC25A42, PPP1R3G, ATF1, DRD3, LGALS1, PACS1, KCNA1, CADM2, SREBF1, PPP3CA, RORC, EEFSEC, INTU, KIF17, PI4K2A, MYADM, UBE2J1, TRPC4AP, DNMBP, KRTAP5-5, OR10A5, SPP1, CHRNA3, LRP5, KRTAP13-4, GRIA1, YWHAZ, EDA, OLFM3, MUCL3, PSIP1, CCR1, RPL18, NRXN3, EPN1, TBCE, MYOCD, IFNA14, KCNRG, TBP, MEN1, SPOP, BMX, PTN, LRRC38, TGFB1, CLSTN1, HOMER2, WNT5A, DNAJB9, ALDOC, NDUFS3, SLC1A3, BAX, TSPY2, TNFRSF11A, SERPINA1, PRKG2, VPS26A, DKK1, SHISA8, EQTN, PRKCD, TUBGCP3, ITGAV, CHERP, TNRC6B, PKIA, TCF21, ARL8A, HIPK1, SP3, C1QTNF12, ETV5, SASH3, PLA2G15, PRPS1, UNG, BLM, INPP5E, CACNG8, MEF2C, SLC44A1, CCBE1, NETO1, CGAS, BMPR1A, EML1, CYP1B1, SMARCC1, CREB1, AKAP8, AURKA, PLXND1, TAAR1, PXN, CRHR2, OSMR, MNAT1, HPN, RAP1GAP, RGPD1, NDUFB4, TRPM6, BAIAP2L1, FAIM2, NR4A3, UQCRFS1, LILRB1, CBLL1, EXOSC6, LTBR, CAPN10, PIH1D1, SMC3, TBX3, SLC9B2, GTF2F2, NMUR2, NUP155, EPCAM, MAP3K1, PRLHR, NOP2, RPL35A, TNC, ACP5, ANAPC2, SMARCD2, LPO, CLDN5, SPACA4, SMPD4, FOSL1, FBXO5, SLC51B, FGF22, CD34, NID1, NGFR, EBAG9, NOC2L, GJA1, RDH13, RPS3, RAD51B, PDE9A, SLC11A1, ANKRD27, ACOT2, CDC50B, TPM1, CAMK4, STING1, ITM2C, IL6R, SLC35A3, ADORA2A, EPOR, FIGNL1, CDC25A, LIF, PLN, CYP17A1, MECP2, KCNAB2, PIP5K1A, PFKP, HYDIN, PPP2R1B, OR10AD1, ISL2, LPCAT1, EFTUD2, HOXB13, H2AC18, TIAM1, BTC, MASP1, NCK2, UQCRC2, RPL15, PIGV, ATP6V1G3, CTNND1, LRRC8D, ACACB, CILK1, PPARGC1B, RPS24, A4GNT, SPHK2, KCNG1, PSMF1, CTNNA3, PDE4D, ACVR1, MPV17L, CDK1, VAMP7, TRIM25, TRPV2, COL7A1, TF, ATG2B, CYB5R4, PGAM1, UGT2B17, SLC26A8, DYNC1H1, WNT2B, GABRA2, CCNT2, SPPL3, FZD6, CD38, PTPN5, NPR3, VAMP8, GFPT1, ANO4, PIK3C2A, PTGIS, MDK, MAP7D3, SPO11, LIME1, TMED10, CROCC, SIN3A, ZBTB14, MKNK1, ELMOD1, RPL32, LPAR3, CDC42SE1, ASH1L, IPO13, GNAS, NPVF, CEBPA, DMRTA2, ADAM8, SMAD6, UCP2, CEP290, SERPINB2, TP63, NAT8, EIF3K, DMTN, STAU1, TNFRSF1B, ARID1A, VPS35, GPM6B, TRAF2, DYNC2H1, RINL, RAD21, PAK1, BRIX1, NOP58, CERT1, KCNH7, MTA1, OR10H4, PKLR, FOXN1, NHLH2, NPNT, FGF23, RIMS1, BCL2L10, RGS6, CCND1, GPR68, TLR8, HPSE, SLIT2, NRP1, DEFB105B, RAB3GAP1, RPGR, YWHAQ, EGFLAM, BASP1, PTPRM, PIK3R1, RACGAP1, ATXN3, IDI1, GAPDH, GNG11, PLXNC1, PPP1R10, UGT1A8, PIGG, SKIL, ATOX1, CCL21, WDR62, FZD1, PSMB5, IGF1, PSMC6, MRPL1, FGF11, CIDEB, GHR, NOS2, ERRFI1, CTDSP2, LIN7C, LNPEP, PRDM4, KANSL2, EXOSC5, USP4, STRBP, GNAL, GPER1, PMAIP1, DHCR24, ATP11C, SPTBN1, CISD2, IGSF8, ACADM, SLC4A7, CAPN3, WNT1, HS3ST3B1, POFUT2, SF3B3, EIF4A3, SKIC8, TJP2, RASA3, PRLH, XPO1, SNX18, CCL24, HADHA, HSD3B2, NR0B2, EPHB2, BRINP2, ITGB5, PTTG1IP, EYA1, NR1H4, HAO2, HMGB1, TNFRSF21, TRIM24, HNRNPU, PAFAH1B1, AKAP5, UBE2E2, MAP3K7, CACNA1S, KIF5B, CFAP74, CCL11, ABCA4, CASP8, RPS13, CD5L, SKI, GRB10, STX11, KCNQ5, ZNF366, TMPO, SOX2, POLR2K, NACC2, CRCP, AAAS, MAPK1, EIF2AK3, SCG2, EIF3C, CPEB3, FOXI1, CREBBP, GOLGA5, RAB29, UPB1, NDUFA7, RAB28, SNAPIN, UBE2F, MYO1H, ADAM10, MICU1, ABL1, SMURF2, CD86, ULBP2, SLC12A1, KIT, WFDC6, SMARCA1, DDX39B, CDK5R1, SFTPA2, POLR1E, SPACA3, RAD9B, TNNT1, GLI1, IFIT1, LAMP2, PSMC3, PHKA2, IP6K2, PSEN2, APC, HMGA2, DDOST, TLR9, RAN, OXSM, SLC1A2, TWF2, SKOR2, SLC6A14, BDNF, RPL36, ERBB3, NOG, GPR37, IQCF1, HMGXB4, MC2R, SCRIB, DHRS9, GUCY1A2, MAP4, PLEKHA1, NLRC4, SLC7A14, NCKAP1, ATP1B1, PRKCH, CNOT11, DAB2IP, SPTB, PSMB9, PLD4, RNASET2, ICAM3, GABRA6, RGCC, PPP1CC, RXRB, MEF2A, DACH2, POMK, HAND2, DNM1L, SLC26A1, UGT3A1, IFNK, SLC39A13, H3C14, MED14, ADAMTS1, NDUFS5, LAT, PIF1, CHRNA7, BAG4, ARCN1, RFTN1, GAP43, EGLN1, GABPA, FBXW7, HLA-DQB1, COL1A2, H1-2, CAV3, TWIST1, MKKS, PLA2G2A, OSR2, RPL7L1, P2RY13, DDX17, SMO, PAQR7, HTR2C, CHD3, AKR1B1, ZFP36L1, SOD2, LILRB2, LUZP2, PSMD10, BMP7, CCDC40, IGF2R, UBQLN2, HTT, PPP1CB, KCNA4, AHCY, HTR4, WDR81, TNNI1, CXCR4, PARK7, DCUN1D3, SPICE1, MTMR2, CARD14, AIFM3, APCS, ABCB4, DDB2, TSPY4, DCTN5, POT1, IL2RA, MAGEL2, CHRNB4, JMJD6, SCN4A, PSRC1, TP53BP2, LGR6, RPL17, FRZB, DVL3, MTHFD1, DCP1A, ST3GAL6, SLC18A2, SATB2, SERPINB10, GFRA2, MAP3K6, GHSR, NDUFB3, CAPZA3, CALR, CD4, NSUN4, IL1RAPL1, DAPK1, LAMC2, OR51L1, EPS15, LRSAM1, HOOK3, ITGAE, MAPKAPK2, REC8, SLC4A11, ALYREF, UBE2M, DAG1, CNN1, PSMB8, TIPE2, ADAT3, VPS11, IL12B, XBP1, ANAPC1, RASGRP2, LGALS9, ARHGAP25, SLC29A2, KPNB1, RPS2, BBS4, CITED1, MAS1, PRKCE, CR2, ITGB1BP1, GCLC, DDIT3, HUS1B, SEMA4D, CNST, CDKN1A, ADORA3, CSNK1G2, PKM, FBN1, RNF213, IDI2, A4GALT, USP44, ARL6IP1, ZNRF3, CD7, DPEP1, PDK1, SYT6, ANK3, ADRB1, CMTM3, ELMOD2, FKBP10, SLC7A11, CX3CL1, PASK, LGI1, INPP5D, GRB2, STRA8, BMP8A, USP21, PRRX1, ATP5F1B, GADD45A, ALDH1A2, PTGS1, ZC3H12A, SNAP23, SLC1A5, ARHGAP21, LCMT1, CASP2, SEMA5B, KMT2C, ABCA7, BAIAP2
Column: pone.0200003.s006.txt--Unnamed_132

Genes (1103): YWHAE, WWP2, LTBP2, RBM14, KCNG4, UQCC1, PIK3CG, PPL, STOML2, H2BW2, MYOC, NOX4, RPS6KA3, PPIH, GPX4, TIPIN, COX15, EIF2B4, BIN3, IGF2, CABYR, PIGQ, VEGFA, CNMD, KDM6B, NECTIN2, PRKCD, SQSTM1, NUP188, CPA6, CCM2, STARD9, CTSZ, IFT20, GCDH, STYX, DTWD2, CDH2, ABCC4, SOX11, YAP1, IFT25, GRIN1, PTPRK, GRIN2B, KLHL2, CDC25C, GLRA1, ADRA2A, CLOCK, ALPK1, IRF2, KRT20, CNOT1, SDCBP, TESK2, FOXO4, CASP9, SLC1A3, PHKB, PLA2G5, MBOAT7, RNF208, FOLR2, PSMD2, GBA2, CHRNA9, LFNG, ANXA5, ACOX2, P2RY11, CDH8, RPL34, KLHL28, UBE2I, TNNI2, PNPLA4, IFT172, NPEPPS, HTR3A, UBE2J1, PLXNA1, TIPARP, TBL1Y, RAD51AP1, TEX101, ACAA1, KCNIP1, KCNJ2, ATP6V0D2, OVCH1, CENPQ, CACUL1, COQ10A, HPRT1, CYTH2, ADAMTS12, PLXND1, ATG9A, MRPL43, P2RX7, VPS37C, TACC2, PDGFB, BBS4, IHO1, ADRA1B, HSP90AB1, CYP2E1, FKBP8, PEX14, ACOT12, ERCC1, TLR10, WNT11, ATRN, ACVR1, EP300, ILK, NDUFB5, MAP1A, AIFM1, SMO, PECR, NOC3L, HACL1, STAC3, KNG1, NPHS1, CALCA, SEMA7A, RAD1, IFI27, ANXA1, CCP110, NTRK1, KRR1, VAMP7, PSMA7, PRKAG1, RAD51, MED23, CHMP3, SLAMF1, PRKD1, IARS2, KDM3A, CSNK2A1, CYGB, TATDN2, TERF2, RGPD4, RAP1GAP2, PELP1, GNA12, NKX6-1, SUMO1, KLF17, PSMC4, RAPGEF1, PCSK9, VIL1, ADAM9, IGSF8, ROMO1, SRC, KDM1B, ABCC9, CACNA1A, HRH2, ZC3H11A, SRCIN1, ANAPC2, SLC6A3, TBC1D13, PLPPR4, EIF2B2, PDE2A, GPI, SERPINH1, HHEX, PENK, SPAG5, NDN, NDUFS6, CDC20B, OFD1, MYOZ2, TBC1D24, UCN, AXL, TNFRSF10A, CD244, RAE1, WNT5A, SNRNP40, DOCK1, HOMER1, ABHD3, NGB, NUMB, OPRK1, PTPN6, U2AF1, GAMT, ACP6, ST3GAL2, SOX8, UQCRH, DMAP1, GHRL, CDC23, KIF3A, PREX1, MIS12, GGCT, FGF21, PIAS2, DDX3X, ASS1, WNT7B, CDH23, EPSTI1, DHFR, RRN3, KCTD17, IGF1R, SLC16A13, GLTP, SEC23A, WDFY4, IL4, HUS1, PICALM, EZR, CSNK2A2, NFYC, MPV17L, TLX2, MDFI, RPS12, ABCD1, HENMT1, VAMP8, KCNJ4, TRAPPC9, MACROH2A2, CHST3, H4C13, CARTPT, CXADR, XRCC2, PARP2, DNAJC10, CALHM6, SEMA5A, HSPG2, NKD1, NOTCH1, RAF1, SLCO2A1, PRIM1, IRS1, ZGPAT, RBX1, IFNL1, RHO, PTCH1, FEM1A, SERPINA12, MLYCD, FGF22, ELOVL6, GPAM, PDGFRB, NPHS2, SERPINE1, UEVLD, MAPK9, MIXL1, CNGB3, CBLN1, SLC26A1, CD40LG, DIXDC1, THNSL1, HNRNPA0, NOC2L, NDUFA8, RPL7, APOA1, PPARGC1B, DNAJC5, LTB, OGT, HSH2D, KIF12, CTSH, DRD3, BOD1L2, CFLAR, PABPN1, GNB4, RGL2, GPLD1, F2R, BCL11B, ARHGAP32, KPNA1, KMT2A, DBNL, ADAMTS6, CA2, IL1A, EHD2, KMT2C, HOXD8, AGO4, COX11, BAK1, JAG1, CCK, CAMK2D, ENOPH1, RAB13, CNIH2, DAB2IP, BSPRY, CDC42, GTF2H4, TECTA, WIPF3, MRPL9, ARHGDIA, RAB7A, VTN, BRD1, CDC37, ADPRHL1, SYNPO2, DUSP22, FOXL2, CLSPN, PSMD1, PAQR5, IL2RB, RRAGC, VWF, ABRAXAS2, PAK1, UTP14A, ZFHX3, SOX9, SLC5A10, HLCS, UTS2R, DLL4, PEX10, TBX1, TEX12, GDF2, AKT1, GAL3ST2, NETO2, ETV2, ARV1, HCN2, CACNA1H, TPI1, TADA3, OAZ2, TLCD3A, FERRY3, ARHGEF5, DLG1, SCARF1, PBX1, CLCA1, AGT, HMGCR, JPH2, SERPINB1, ALB, NRK, PLA2G6, RYR3, FLCN, NFKBIL1, LEP, CASQ1, KRTAP10-4, ALDOB, SHTN1, HYCC1, CHRM1, RNF6, TFAP2B, PIP5K1A, ECRG4, ROCK2, RAMP3, ZP3, OPN1MW2, NPR1, GABRR1, BAG5, SLC6A13, SPO11, PNPLA2, FBXL22, PINX1, NKX2-1, NAV2, ANPEP, UQCRC1, CHTOP, TOMM7, ABCA4, MTMR3, CUL4B, DNA2, KCND1, NOL3, VCP, AURKA, PDS5A, ENPP1, BIRC3, EPB41L1, AGK, FES, AMT, APTX, F5, MYO1G, STXBP6, CPA3, NDUFAF3, SOX4, FDFT1, TH, PDE4A, NGFR, EMD, SIX1, ATF6B, UBE2V2, PSMB7, FLT3, PTPN22, FZD4, YIPF1, ALAD, CD36, OR6M1, GJC1, ELP4, ERLEC1, SGK1, KIF2B, ITCH, LRP5, CCND1, DNAAF19, AATF, PGK1, LXN, PRRX1, PSMA8, UBA52, SPAST, HSPA1B, CLASP1, DSCC1, CPTP, TG, CCSAP, COG4, NOVA1, PNKD, RHOB, SLC12A1, MIEN1, BECN1, ATP1B1, GBX2, CDK2, HOXC13, SCLT1, SPINT2, HMOX1, GTF3C4, PPP1CC, LMF1, IL6ST, MSL3, BCL2L13, AGO2, CDC34, KDM4A, ARHGEF33, CSTF2T, UBASH3B, FGF8, SYCE3, ADAM15, SHISA8, OPRM1, SIRT2, RANBP1, UGT3A2, HMBS, EPHB3, PFKM, ESR2, CEL, SYT6, RHOA, ADORA1, PLP1, MMP14, DGAT1, SLC25A5, SCARB2, RARA, RAC2, SINHCAF, RBMX, CDK4, RNF5, SAT1, AQP8, LYPLA1, SP100, CCL2, TLR3, MEDAG, RYR2, IFT54, NOD2, DDX41, ITGAL, NSMCE2, RARG, ATP1A1, SETD2, RAB5A, H4C3, PSMB10, AFG2A, SLC29A1, KCNIP4, RAB27B, TTN, SLC22A9, SHOX2, CXCL11, MFSD2A, ATP13A3, KRTAP10-7, NAP1L5, RPH3A, ATP2B4, SHOC2, TIAM1, OR4D1, ALG10B, TP73, CAVIN4, PPFIA1, MCM5, TIA1, CDK11B, RDH16, RACK1, S1PR2, SLBP, DCP1A, PPP4C, ORC5, EIF2AK2, MTX1, NIPBL, UBE2G2, HCLS1, KCNH7, INPP5D, ALDOA, DAXX, RITA1, SOD2, SYT8, XCR1, PRDM1, CCNA2, DAAM1, FADS1, MRPS12, NLRP6, TIMM10, TGFA, RXRA, NLRC5, HOXD10, LCK, NAV1, FBXO11, DTNBP1, RANBP2, MYO5A, MST1, MLH1, PRKCQ, NRF1, FNBP1L, IL5, RFC3, SYT12, BMP4, MTRF1L, SOCS1, PSMC2, P2RX1, MRPS11, OR2AG1, AP2M1, KCTD10, SMARCA4, BMP6, RNF14, PEX19, SLC18A1, ATAD1, FGF16, UNC5C, RIPK4, BCAR1, CYP4F12, MAPK11, WNT3, TIRAP, SLC4A7, DAZL, NR0B1, ENC1, TOP2B, DOCK7, TNF, NDUFV1, HTR2B, RARB, ACP5, CARD18, PLCZ1, COL16A1, CX3CL1, DNAAF5, PF4, OR4F3, ROR2, KIRREL1, GPCPD1, BRMS1, FKTN, TCHH, CACNA2D1, ARF6, STX3, ETV5, BNIP3L, NOX1, F3, SLC27A2, YBX3, FOXP1, PRAM1, EYA2, GNG12, KCNB1, CADM1, CXCR4, CDKN1C, RBM4, EXOC7, GNAQ, UBXN2A, BICDL1, TCP1, PFN1, STXBP4, RGMB, MLC1, PECAM1, CD63, GLI2, THOC1, MBTPS2, NME5, ITGB5, IFT80, PPIA, CRIP1, MAPK1, MSH3, OR1S1, TGFB3, OR8D1, SLC12A9, FBLN1, INSR, FAM76A, IP6K3, TNFSF11, SLC38A7, TSPY2, ST6GAL1, ADAT1, PLA2G2D, MYOD1, ATF6, WBP2, LMO4, NEUROD2, BLOC1S1, UBE4B, EBI3, HLA-A, SGCG, HERC1, ATP6V1C1, CTR9, MOCS1, EPHA7, CX3CR1, SPTBN5, ANO4, RAB35, PPP1R3F, CCIN, STK25, BCL6, CYSLTR2, GNGT1, RICTOR, MYO1A, SLC5A7, PDGFA, NOD1, RPL6, PYDC1, CYP2C8, SCN2B, ATP5MGL, SIX3, EDF1, CASP8, EGF, HOXC8, KMO, CDKL5, B3GAT2, RANGAP1, SLC17A8, CHAT, TCEA1, POC1B, RAB3A, REV3L, PLXNA4, ERAP2, TMEM201, PPP1R9B, JAK2, TACR1, PIBF1, TSKS, WFIKKN2, PAM16, ZFPM2, PLCE1, UNC119, PIK3C2B, COL1A1, ITGA2, MOG, CHRNA6, FGF1, ITPKA, MEPCE, SLC8A3, CORO1C, TFR2, CENPU, OR52E4, PFKFB1, UNC13D, FAF1, CALR, PARP10, TARBP1, PPBP, TCIRG1, ZNF451, ATP9A, GSC, IL12B, PTPRO, CGREF1, IGLL5, ABHD5, RGS11, WDR3, RPL7A, NR2E1, INPP5K, RASGRF1, S1PR1, GLP1R, CHEK2, MAG, SUPT20H, PRKDC, POLQ, TADA2B, IFNAR2, TESPA1, AMBP, RPS3, MRPL10, ATRAID, GORASP1, SIAH1, MCM4, FKBP4, DNM3, PTEN, MRPL58, LIN52, ATP6V1B2, ACIN1, F7, RPLP1, IGFBP3, TP63, GRHL2, NR5A2, BAG6, VEGFC, PDPK1, PRKCZ, GRK5, ZNF703, ATP5PF, SPACA3, CACNA1B, CBR4, MAD2L2, CACNB3, SCN1B, H2AC17, BIRC2, HOXB5, MBD2, RAB17, GRB2, ZWILCH, CPEB1, RENBP, CTH, SLFN11, TLR6, PCSK7, GJA4, TRPA1, H2BC17, OCLN, PKD1, NECTIN1, P2RY1, TNFSF12, ANO8, HOXD13, SH2D3A, RIT2, TMEM163, STAT5B, STRAP, PINK1, AKR1C4, RHOU, CYP2C9, DRD1, CTC1, GCM1, PPP1R9A, BIRC6, CHMP2A, CD79B, NDUFS4, KIR2DS2, NDP, SFRP1, BRINP2, NRGN, AVPR1B, CLPTM1, NEK2, C1QTNF1, PRKD2, CLN8, COL2A1, CYC1, PELI1, SNCAIP, CELSR3, KIF26B, REL, NCKAP1L, RRP36, CMKLR1, PIK3R1, MTA1, DRD4, SELENOS, IFNL3, PLK1, SMC5, PABPC1, RRAGD, XPOT, DLGAP2, CACNA1I, KLF1, DHPS, RYR1, TRPV1, GRM7, GNB2, H1-0, TRPV4, XCL2, PCDH1, ARRB2, CXCL16, RIGI, PRKCB, GPM6A, ADCYAP1, ASPH, SNRNP200, NUP37, RSPH1, WASHC5, TRPM4, OR4D9, TLR2, IL7, AKR1C1, TRPC6, LEO1, SDF4, POLRMT, LEF1, SLC3A2, ENG, ZW10, DVL1, FABP5, SNX19, GAS1, KCNK1, CDC14B, FGF7, PAX8, CECR2, AQP9, MAP2K1, GYG2, IGL, CXCL6, IFNG, ATP6AP1, HSPD1, UBB, DUSP1, FGF19, FGD1, C1QTNF3, CACNA1C, POLR1H, AREG, LPAR1, EXOC4, IQGAP1, PPEF2, SPTBN1, FGF10, PPT1, HYAL1, DHRS2, CTLA4, CDH18, MAP3K20, TYRO3, LPO, AQP2, ZEB2, TFAP4, HCK, ATP2B3, AKAP5, GHSR, CYP27B1, ZBTB32, CALM1, RAB8A, EPS15, VAMP2, IFRD1, S100A8, RAB21, TEX15, CFHR5, KDM5D, INHBA, TLN2, MTDH, FNIP1, TADA1, PAF1, FERMT1, MAPKAPK2, MBD3L5, RALA, CORO1B, EHD1, TCF3, BTG2, LRP1, DEFB104B, PIGG, KIF3B, CDHR1, NLRP1, PSMD9, CIB2, PLK2, TOR1AIP1, KLF4, MECP2, LEFTY2, ICMT, FOS, MBTPS1, PLVAP, SEC24B, EIF4A3, FLRT3, SMAD6, SNCA, SLC40A1, AICDA, KARS1, DENND1B, CSF1R, HLA-E, PSMA2, USP6NL, TICAM1, FGF2, GPRASP3, PML, CEP57, TRIM25, MYCBP, IL18RAP, NTRK3, RAB1A, CDKN1B, MTOR, FSTL1, BIRC5, POLR1C, PIGW, COPZ1, GAD1, CDK3, NDUFA9, TRPM8, PTGER4, RARS1, DNAAF2, NAP1L4, PIM2, HOXA7, NDUFB4, KYNU, RPS6KA5, PTPN11, OR52B4, AQP1, CLDN14, PDE6B
Column: pone.0200003.s006.txt--Unnamed_133

Paper: PMC6049916 (part 48 of 145)
